Gene lists read by software from the paper's tables and supplementary files (Rummagene). Names were converted to human gene symbols, whatever the organism studied; row order is not kept.

Genes (7): HMGB1, HPRT1, IL6, MMP9, S100A2, S100A3, S100A6
Column: 18_2022_Article_4580.nxml--Gene_name
Caption: analysis of membrane MSC markers and by PCR to check pluripotency markers genes (Table **1**)  Specific primers for real-time reverse transcriptase polymerase chain reaction (RT-PCR) amplificationNanogSox9Oct4IL-6HMGB1S100A6IL-1βS100A2S100A3MMP9HPRT

Paper: PMC9584990
